Paper: PMC13802073
Gene lists read by software from the paper's tables and supplementary files (Rummagene). Names were converted to human gene symbols, whatever the organism studied; row order is not kept.

Column: v1.xml-Table_2-Gene
Genes (6): DPP8, FOXO3, IL1R2, PDPK1, TSNAX, WWP1
